Paper: PMC11834158
Source: Rummagene, which extracts columns of genes from supplementary tables. Genes are given as human symbols even where the study used another organism, and not in the table's order.

Column: NIHMS2052740-supplement-2.xlsx-TMT-MS_Pre-Quantification_of_RPs_identified_in_Pre-Assembled_fractions_by_TMT-MS; NIHMS2052740-supplement-3.xlsx-TMT-MS_Pre-Quantification_of_RPs_identified_in_Pre-Assembled_fractions
Genes (80): RPS6, RPLP2, RPL21, RPS5, RPL22L1, RPS18, RPL32, RPL23, RPS23, RPSA, RPL7A, RPL35A, RPL18A, RPL12, RPS14, RPL27, UBA52, RPL4, RPL15, RPL23A, RPL27A, RPS7, RPL28, RPL35, RPS21, RPL38, RPS27L, RPL36A, RPL34, RPL14, RPL24, RPL3, RPL19, RPL17, RPL5, RPS28, FAU, RPS9, RPS16, RPL37, RPS27A, RPS2, RPL7L1, RPL26, RPL18, RPL31, RPS29, RPS10, RPL9, RPS20, RPL13A, RPS8, RPL11, RPS15A, RPS3, RPL29, RPL37A, RPL10, RPS17, RPL6, RPS24, RPS11, RPL8, RPS3A, RACK1, RPLP1, RPS26, RPS13, RPS15, RPS12, RPL30, RPL7, RPL10A, RPL36, RPS4X, RPS25, RPL22, RPS19, RPL13, RPLP0

Column: NIHMS2052740-supplement-3.xlsx-TMT-MS_Poly-Quantification_of_RPs_identified_in_Polysome_fraction_by_TMT-MS
Genes (85): RPL37A, RPL29, RPS16, RPL10A, RPLP2, RPL31, RPL8, RPL6, RPS2, RPL30, RPL18A, RPS23, RPS13, RPL38, RPS27A, RPL11, RPS21, UBA52, RPS26, RPS15A, RPS7, RPS9, RPS8, RPL34, RPLP1, RPL7L1, RPL15, RPL13, RPS29, RPS27L, RPS28, RPL5, RPS12, RPL39, RPLP0, RPL35, RPL36, RPS6, RPL23, RPS18, RPL19, RPL23A, RPL22, RPL35A, RPSA, RPS24, RPS10, RPL7A, RPS3A, RPL26, RPL37, RPL9, RPS25, RPL21, RPS27, RPL17, RPS17, RPS14, RPL18, RPL27, RPS4X, RPL36AL, RPL22L1, RPL32, RPL27A, FAU, RPL4, RPL7, RPL14, RPL3, RPS19, RPS3, RPS11, RPL28, RPL26L1, RPS5, RACK1, RPL10, RPS20, RPL36A, RPL24, RPL13A, RPS15, RPL3L, RPL12

Column: NIHMS2052740-supplement-7.xlsx-Full_Screen_Plate-Unnamed_10
Genes (8): RPL26, RPL32, RPL39L, RPL34, RPL24, RPL39, RPL22, RPL29

Column: NIHMS2052740-supplement-7.xlsx-Full_Screen_Plate-Unnamed_11
Genes (5): RPS26, RPS20, RPL6, RPSA, RPS27
